Paper: PMC7582180
Source: Rummagene, which extracts columns of genes from supplementary tables. Genes are given as human symbols even where the study used another organism, and not in the table's order.

Column: 41598_2020_Article_74798.nxml--Gene_symbol
Caption: genome-wide DNA methylation levels in the four sorted T cell populations revealed that skin-homing CD**4**  A summary of the 40 differentially methylated genes in CD4+CLA+ T cells of AD patients compared to HC (including genes with DMPs and DMRs)AFF1ALPK2ARHGEF3ASB2ATPGD1 aka. CARNS1C1orf100C1orf106C5orf35CDHR3CSGALNACT1DAPP1EIF4EBP2ESR1EXT1C1QTNF12FBH1FBXO34GALNT6GDPD5GPR55IL10RAIL13KCNC3LMNALRRC43MAN1A1MAPK8IP1MCART6 aka. SLC25A53NCOR2NDFIP2NPAS3PDE4APON1SH2B3SLC9A7STIM1TNRC6ATOX2ZCCHC18ZNF365
Genes (38): AFF1, ALPK2, ARHGEF3, ASB2, C1QTNF12, CDHR3, CSGALNACT1, DAPP1, EIF4EBP2, ESR1, EXT1, FBH1, FBXO34, GALNT6, GDPD5, GPR55, IL10RA, IL13, INAVA, KCNC3, LMNA, LRRC43, MAN1A1, MAPK8IP1, NCOR2, NDFIP2, NPAS3, PDE4A, PON1, SETD9, SH2B3, SLC9A7, SPMIP3, STIM1, TNRC6A, TOX2, ZCCHC18, ZNF365

Column: 41598_2020_Article_74798.nxml--Gene
Genes (5): CDHR3, ESR1, GPR55, MAN1A1, NCOR2
